Source: Rummagene, which extracts columns of genes from supplementary tables. Genes are given as human symbols even where the study used another organism, and not in the table's order.

Genes (2408): DNAH14, DNASE2, MAP1LC3B, LCORL, ZNF778, AKIRIN2, ZER1, CROT, GNB5, EGLN1, RHOBTB2, CDC42BPA, SETD3, FBXO21, FZR1, ARIH2, YTHDC2, SLC33A1, PDP2, FAM199X, MRPL35, RBM41, SEPTIN10, ING1, FEM1C, AZIN1, CYREN, ZNF219, KLHL5, NAA20, TNRC18, AVL9, SEC63, B2M, FOXK2, NDC1, CFAP97, PRKAG2, MMGT1, BAIAP2L1, ATG12, IMPDH2, ZFYVE1, FAM13B, ACP2, TNRC6A, MYO1C, BTRC, KDM5B, GDAP2, CA13, TRAF7, EAPP, YWHAZ, PDHB, ZBTB25, FBXW11, KPNA1, MBD5, ZFYVE28, CFL2, ADCY7, ABLIM3, SRP72, PDCL, RPS6KA3, ZDHHC20, RB1CC1, ANAPC5, TMEM184B, SEH1L, CDC42EP4, TOM1L1, DKK3, ARFGAP3, GTF2H1, STAU1, SLC26A11, HAUS2, DENND5B, BET1L, COX19, RRM1, YIPF2, RAB27B, HNRNPDL, CSK, DCUN1D4, H2AC11, TMEM209, RC3H2, POMT1, DTWD2, ZMYM4, CPNE3, PGM2, TNKS, ZFAND5, NELFB, KIAA1217, EXOC8, C15orf40, YWHAH, TOP2B, U2SURP, ITSN1, NELFE, HIVEP2, EMSY, ZBED5, DOCK4, GCFC2, PTEN, GNPTG, PBX3, PTER, SRSF5, FYTTD1, STARD9, ANKH, KDELR2, ORMDL2, CALD1, HDLBP, SEPTIN11, AOC2, TGOLN2, FAN1, PCGF5, DNM1L, LEMD3, CSNK1G3, TACC1, CHRAC1, SCARB2, RNASEH2C, RMDN1, TMEM250, CD151, ZNF148, TM9SF2, DNAJC21, NECAB3, ADNP2, TIMM10B, CTBS, GPN3, CDC27, SCAMP1, USP33, CNOT8, ZNF451, MAP7D3, EIF2S3, FANCB, KDM5A, ANKLE2, RAB11A, TMEM164, TMEM65, DNAJC16, USP48, TAF4, NIT2, CWC22, CWF19L1, ICE2, NUCLEOLIN, HTRA1, ATP9A, HMGCR, NCAPG, DCP1B, RANGAP1, SRSF11, TJP1, MSANTD2, BRD7, UBE2E2, ZDHHC3, ANKRD28, NCAPG2, MGA, PUM3, ATXN1L, TRIM65, DMD, MAST4, NDFIP2, EIF5A2, NALCN, DDX3X, WDR5, PAPOLA, CTBP2, PDE10A, STKLD1, MLH3, TRPC1, CCNL1, GPAM, NSF, USP8, GSPT1, IVD, PDE7A, ARHGAP29, PHAX, TMED10, WASF2, SCYL2, IDI1, STARD13, BCLAF1, YTHDF3, GNA13, SEL1L, TTC32, ANP32E, LMAN1, NUFIP1, LUC7L, YWHAB, MAN2A1, LMO4, PRSS12, UBFD1, ZNF696, IVNS1ABP, BCAS2, SLC7A1, SLC11A2, TOMM70, VCF2, RAB6A, INPP5A, SMARCA1, ICMT, ACTR10, RPGR, SHCBP1, KAT6A, CBFB, OTULINL, AGPAT3, EDRF1, GPR180, HM13, PPP2CB, SHISAL1, N4BP2, TBC1D31, NPTN, LIMCH1, ERCC1, FRMD3, PHLDB2, SARS1, TOR1B, MLLT3, GDA, PDHX, FAM114A2, PCNP, TEX10, ZNF431, AKTIP, HS1BP3, RC3H1, CDC42SE2, ARMC8, GRPEL1, RHOQ, STMN1, IRF2BP2, GTF2A1, TMEM216, OTUD4, SLC22A15, NUP160, ADH5, MATCAP2, TENT5A, CLCN3, SNX19, LRRC3, GNG12, DDX46, PHF10, ZNF544, DEPDC1, DNASE1, YY1, SURF6, ZKSCAN1, TMEM267, APPL1, TMEM167A, UHMK1, FRMD4B, CPNE7, SLC39A11, CAV2, MAGI1, THRB, COBLL1, HNRNPD, NHP2, CHMP4B, SGMS1, ASH1L, SIL1, CLCC1, HASPIN, BET1, PAPLN, TRMT1L, CAMSAP2, MTARC1, CDK13, PUS7L, DTL, RCC1, GGA2, TMEM38B, FNBP1, TRMT13, INTS1, TEAD1, CDK6, PDE12, CD9, CCDC25, BRD9, KIAA1328, ATXN1, PHF3, ARHGEF39, PAICS, EP400, CDC6, TMX3, ADAT2, TMEM245, RAB9A, PDK2, ATP7A, TOR1A, ZFTRAF1, EXOSC8, CLCN5, METTL1, SUPT16H, TMEM135, PDHA1, CD164, TGFA, TRAK1, SLC9A6, CD46, CHTOP, RNMT, TTF2, ZNF532, SPTY2D1, SRSF3, MSH2, SRSF7, UBR5, C22orf39, PRPF38A, ZNF697, CRELD2, AKAP11, BID, SPRING1, PDGFC, STYX, PGGT1B, GOLT1B, STAT3, FUBP1, ARL6, GRPEL2, STXBP5, IGFBP4, NFIC, HNRNPH3, CBFA2T2, SCCPDH, CAMK1D, ISCA1, UBE2D3, REEP1, CNTN1, AGO1, LIN7C, SLC7A5, DNAJB6, SNAPC5, ASXL2, BROX, SPC25, TXNDC9, NUP155, SS18, PCNX4, NSD3, CSRNP2, UBA5, UBE2K, ARPC1A, C1orf52, PERP, PIK3CD, ZNF586, APLP2, KMT2C, MAGI3, AGAP3, MXD4, THOC2, SEPHS1, CRIPT, FZD1, LONP2, PEX11G, DNHD1, FIP1L1, FKBP1A, PM20D2, ZNHIT6, RGS20, DDHD1, PRDX3, TMEM181, DEPDC1B, C8orf33, RAB21, SNRNP27, UFM1, XRCC3, TAF10, COA7, AFF4, GALNT7, TMEM263, PAQR5, CHN1, MDFIC, DPY19L3, HSF1, RPS19, CA5B, SLC35D1, SFPQ, TCEAL9, DGCR2, RAB5B, ADIPOR1, RAB8B, DSTN, CRBN, PRMT2, RIPK1, LRRC14, PSD3, NUP210, RBM5, SUPT4H1, STX8, RBBP9, PARPBP, FERMT2, PAX6, DHRS4L2, NKIRAS1, BDP1, STX1B, UNKL, SRP14, FNIP2, AGPS, MED31, SUCO, PRDX2, PNISR, MECOM, FANCL, MZT1, RBM25, ZNF124, CDC42EP3, CFD, TBC1D9B, ZMIZ1, PPM1B, XPNPEP3, NUCB1, SETX, DBR1, LRRK1, APH1A, MAL2, EIF4E, GTF3C3, IFIT5, ELP4, MTA3, VAMP3, DCAF16, CSNK2A2, CENPA, AGPAT5, STAT5B, REPS2, PCMTD1, TOM1L2, CHCHD1, HEXIM1, AGO3, PWWP2A, PRELID3B, SLC35B4, KCMF1, CDC42EP2, THAP10, ZNF800, JMJD8, NECTIN3, SLC25A39, USP42, SMG6, YAP1, WTAP, DDX5, JAZF1, FAM81A, HSDL2, G3BP1, HPDL, PHTF2, GOT1, PLSCR3, ELL, RBM22, RRP15, NAA25, RMND5A, FOXP1, FANCA, TSPAN6, CLSPN, ZDHHC9, MVD, NEU3, EMP1, FECH, TPGS2, HSPD1, SLCO3A1, SLC35E3, SQSTM1, ABCE1, SNAP29, TBC1D17, BAZ2B, MAPKAPK5, ENAH, GPAT4, SLC29A2, PHF20L1, LTB4R, ZDHHC16, SDAD1, MRPL50, RFC3, GATAD2B, UCHL5, ZNF200, G2E3, NFYA, COX7C, FUOM, STAU2, MRPS25, NDFIP1, ELOC, PCGF3, MBD1, RFC1, CBX3, SNX3, ABHD13, KIF13A, LAMP2, MVK, FXR1, IGFBP3, OSMR, ATP11C, FN3KRP, PPP1CB, RAB2A, ARID5B, ZBTB44, PDPK1, TMCC1, MSANTD4, JMJD4, MYO1E, RASA3, HS6ST1, ALG14, FCHSD2, TULP3, SMG1, NFE2L3, RBM19, HACD1, RPL13, MARCHF6, FANCI, SLC30A5, RABGAP1, RYK, YIPF4, ARHGAP39, ASTN2, AGMAT, UBASH3B, BAZ1B, CAVIN1, ACADM, ALS2, CGAS, USP3, NASP, POLR1G, INTS10, LYRM4, CERK, SKP1, HSDL1, SNAPC1, MAN1A2, RUBCN, CCND1, NDUFA2, CREM, STAT5A, COX11, OXNAD1, SANBR, PTPN4, RALGAPB, DDX55, NONO, GID4, TBC1D15, CBX2, CMPK1, SMC3, IPO13, RAB31, CELF1, VGF, TMEM47, DUSP22, UQCC2, SPIN1, DNAJC12, ARL8B, NBR1, DYNC1LI2, UBE2G1, EIF3M, TMEM201, HSP90B1, EEF2KMT, DDX24, CCT5, CYP51A1, CENPI, TFPI, GALNT9, PPP6R3, RXRA, HDAC9, SLC25A36, SOX9, NETO2, MAGT1, SNX5, CPNE8, FBXO28, ACLY, SREK1, UPF3B, TRIP12, NAPG, TRAPPC6B, SFT2D1, TPMT, SELENOK, RPRD1B, ITM2B, PPM1F, FBXO4, NIPA2, SOCS6, RNF111, NDUFA5, GBE1, RNF44, IPO5, TTC39A, SLC48A1, KIFAP3, STEEP1, RFC2, OLA1, MNT, TMEM120B, PTS, NUCKS1, TSC1, FUBP3, HACD3, EIF2AK1, ACSF3, DNLZ, CTNND1, DDHD2, RNF214, PURB, PHYKPL, UNC50, ANKRD10, KHDC4, ISOC1, AKT3, EMC10, TOR1AIP2, IL13RA1, NPHP3, GNAL, CSAD, ZNF714, EYA4, PLD1, SELENOF, PHLDA1, SON, ERCC8, CENPN, ZNF331, MTCL1, NCBP1, ZC3H14, CYRIB, DIMT1, HEG1, FOXN3, MAFK, GOLGA3, HP1BP3, MATR3, TCTN3, BCL2L11, TFAM, ZDHHC6, POLR1E, ADIPOR2, SUDS3, RBM27, MRPS27, P4HTM, TCP11L1, KNSTRN, LIPA, STAG1, TANC2, SULT1A1, KCNJ14, NAA50, TOP6BL, RILPL2, BICC1, ATP2B1, RLF, EFR3A, ARGLU1, UBE2F, PPHLN1, PDE3B, AKAP13, HMCES, MEF2A, MPP3, STAT1, C3orf38, QRICH1, FGD4, ESF1, SLC67A2, TMBIM4, VPS13C, CRIM1, INCENP, ABLIM2, DDX56, RHOBTB3, TLK1, RAB27A, RUSC1, CBLL1, RPL31, MSL3, FAM120C, ADAM9, METAP2, ING2, LEPROTL1, TRIM33, IFT57, SYNJ2, SHROOM2, PANK3, SPRED2, WNK1, E2F3, GAPVD1, SLC16A3, NR3C1, BCOR, GLS, TBC1D16, PRPSAP1, RETREG1, DENND5A, MCM10, NENF, RNF213, MED21, M6PR, REEP3, CORO1C, EPB41L4B, GALNT2, IPO7, XPO5, NFE2L1, TRIM37, PTGER4, PIMREG, TCEA1, SLC39A14, APBB2, ARHGEF28, RER1, RTKN2, WASHC4, RGP1, ESYT2, SMAD5, SCD, DUS4L, SSX2IP, PCBP2, ENY2, HSPBAP1, RAB40B, ITGB3BP, YIPF5, RPSA, SERBP1, CLPX, PTK2, RSBN1L, GOSR1, H3-3B, USB1, RCC2, TTC39C, BIN3, EHD1, KATNBL1, SAR1B, MTMR12, UBE2B, MGAT1, SMURF1, PDXDC1, ZNF623, PML, DCAF7, SECISBP2L, HSPH1, TIA1, VSIR, DPY30, COPA, AP3M1, FBXO3, ACTL6A, PCNX2, CAPRIN1, PPP1R15B, SYAP1, PAXBP1, TLE3, PTGES3, GHITM, PDCD2, STIM2, NPAT, SATB1, THBS1, ABHD3, SH2D4A, POFUT1, NXPE3, TSR2, SLC9B2, NT5E, MYO9B, STUB1, TP53BP1, RHNO1, ETS2, CCDC91, PKN2, ATM, PCMTD2, LMTK2, ARHGEF40, AGFG1, ZNF550, CCN1, CSNK1A1, GATA6, KIAA1958, PIAS1, USP14, EML4, ATAD2B, ATP5PB, SNU13, WDR76, TENT2, CYCS, TMX1, COTL1, GEMIN5, NUP153, GPCPD1, ISG20L2, ADAM17, PRIM2, SPCS3, PLK2, SPTBN1, SLC2A6, DENND3, NDUFS7, WDR3, SLMAP, DNAJB1, CCNY, CPSF6, CNOT6, UBTD2, CHD6, FBXL3, LMF1, SKIL, RBM4B, HIGD1A, ELK4, CRLS1, LARP4B, FANCC, RAD23B, ANAPC13, SLC44A1, PXDN, LATS1, ZDHHC5, GRSF1, CPEB4, LHFPL2, G3BP2, SEC62, ANP32A, TCF4, ANKRD50, TCF3, PFKFB3, HNRNPA3, GPRC5B, TNKS2, UBE2D2, TAF1D, SUMO2, TMEM123, RPS6KC1, FUCA2, TYMS, TOR1AIP1, ACOX1, VPS4B, RNF149, CAV1, DNAJC9, SLF2, OTUD1, DNAJC24, PMS1, CLIC4, XPO1, ARIH1, ARF4, ARHGAP42, LACTB2, PATJ, SERAC1, ATAD1, CKAP2, MED27, STXBP4, SPOCK1, SPG21, ARSK, RBM39, UGDH, CCDC191, CTSL, PPIL2, BRIP1, PREX1, IGF2BP1, UBL3, SNX18, MTFR1, LMNB1, SPG11, ILF2, TFDP2, PRDX6, WASF1, USP12, SUMO3, ASB1, PTPRK, HSF2BP, B4GALT6, METTL14, ACTG1, TUT4, MPHOSPH8, BPNT1, CDC50A, SLC30A9, SLIRP, RNF207, USP6NL, YAF2, ZNF326, PPP2R3A, PRKD3, TIMM8A, STX4, METTL21A, CDH2, ST13, FNDC3A, PDK1, MAST2, UTP6, SMC1A, CHKA, GNAI1, CENPL, HPRT1, ZNF33A, GTF3C4, NDUFA7, PGRMC1, MPRIP, UGGT1, ACVR2A, TMEM50A, CEP57, DDX21, UBE4B, IPO9, ANXA2, COL5A1, PRDM2, EHMT1, WDR41, KATNAL1, RABL3, CRTAP, SLC25A17, MAP3K20, OPA3, IP6K2, ZC3H7B, CYB561, GLA, TLE4, RANBP2, MANEAL, NTN1, ARHGEF7, CDK1, NEIL3, CLDND1, VDAC2, UBE3A, TOMM20, BAG2, SLC7A6OS, SETD6, JPT2, SMOC1, APOL2, ZCCHC14, NADK2, SLC35F6, STT3B, CDCA4, EPS15L1, GLE1, C11orf58, PPFIA1, NEK4, RELCH, ARHGEF17, SPRYD7, ATP1A1, SLTM, UBE2D1, FSTL1, ERCC4, LMBR1, DNAJC2, KRT8, DBF4, DAZAP1, TBC1D13, ITCH, PTP4A1, LNPEP, QTMAN, WRN, SLC71A1, LRRC75A, EGFR, CASD1, ZC3H11A, DHX30, PTBP1, MICAL3, L1CAM, SYNC, CALU, PLIN2, FAM120A, SOAT1, MAT2B, GPATCH11, STMP1, CARHSP1, KIF5B, HES7, DCUN1D2, PIK3CB, SLC35F5, SSU72, PGRMC2, SENP6, CWC15, DONSON, NUP133, VPS37A, ZFAND4, CTPS2, INTS6, SMC5, TOPBP1, FBXW8, TPD52, ITSN2, POLR1A, UBE2N, MTMR9, MTMR10, CDC23, REEP5, KIAA0753, MDM4, GABARAPL2, IGF1R, MAPKAPK2, INF2, C19orf12, PYCR3, CEP83, CREBZF, PCYT1A, PCNX1, KDM6A, TMOD3, USP31, ZNF134, SF3B3, NAT10, SLF1, APOOL, PRPS2, MIA3, OSBP2, RAP2B, H3-5, PPP2R1B, ILKAP, SF1, TRIP13, SBF2, TGFBR1, TSLIG3B, KIF20B, TIFA, OCIAD1, SLCO4A1, ZBTB26, CAMSAP1, MON2, SMCHD1, TPD52L2, SLC9A7, GNB1, TRAM2, TMEM39A, SETDB1, TNFAIP8, HNRNPA2B1, ARFGAP2, OSBPL6, NANP, RAP2C, RDX, ZNF143, RBPMS, HOMER2, RIF1, SLC12A6, DICER1, PYGO1, BRD10, BBS10, SEC23IP, LONRF3, AFAP1, DCLK1, OSBPL8, CLEC16A, UPF1, GMCL1, AUNIP, GPATCH2L, LTAP1, WWTR1, CIAO1, C10orf88, SGCB, VPS41, ATMIN, TCP1, SLC25A37, SCAF11, FNDC3B, DDX18, DEXI, ARAF, EPHB2, SEC16A, ECI1, SMAP2, TRAF2, PSMD5, MAP3K12, NRCAM, KIAA0586, DOT1L, BRI3BP, MSI2, ABHD5, YIPF1, RIOK1, RSF1, PRMT6, KDM3A, ERI2, CDK9, MOB3A, EIF4EBP2, MNMIP1, CDC73, IFT54, ZNF639, NAMPT, SDR39U1, SLC25A40, MTPAP, ANTXR1, RFC5, VPS45, FMR1, TPK1, UBE2G2, PPP2R2D, HSPA4, C14orf119, PPIG, BRI3, ZNF318, SLC22A4, ELP2, NOL10, IDH3A, RIN2, WWOX, ARB2A, TTC7A, AIG1, DBNL, TMEM33, SFXN1, GRK5, SPDL1, MRTO4, ARHGAP11A, GAS6, MAGED2, SOS1, RAB18, PUM2, PTDSS2, PPAT, ARHGAP12, MCPH1, MAP4, ASAP1, KLHL42, ARHGEF12, POT1, PSEN1, NQO1, PPL, PAWR, SYCE1L, CREB1, MECP2, FOXC2, NBEAL1, SAP30L, AGGF1, VMA21, TTBK2, XPA, TMLHE, LTBP1, FAM3C, STRN, RHOF, PTGR3, GPSM1, EIF3J, C5orf15, PIK3R1, TFDP1, TRIO, SHTN1, NEMF, SUFU, TMEM45A, GSK3B, VAMP4, RAD51C, TTC1, NUP98, FRS2, RBL1, PPA1, VAV2, RAB14, PPP6C, DYNLL2, SRSF10, ADGRA3, VPS29, ANLN, GET4, CHST2, ZHX3, NFAT5, LETM1, RPL29, PRKAA1, MESD, SMAD2, UBA3, CUL4A, POLA2, TBC1D9, CTTNBP2NL, BMAL2, MAP3K13, NUTF2, ZSCAN5A, FRAS1, NUDT12, COQ2, NAB1, PAFAH1B2, GNAQ, ZMYND11, TTC4, RPS8, NAP1L1, SRGAP1, MED4, PARP3, ANP32B, SLC25A46, RGMB, ITFG1, SDC2, MTF2, PSPC1, CDKL5, PRKAR1A, RHEB, ZNF365, PRKCI, CCNK, ELOA, ZNF529, PIP5KL1, VPS13D, MBP, BCL2, MRPL3, KIFC3, GARRE1, NRP1, CALCOCO2, EPC2, TNFRSF10B, CLIP4, KLF12, QDPR, SENP1, TATDN1, KIAA0930, DAZAP2, BNIP2, MMUT, STAG2, GPBP1L1, DCAF1, LRRC8A, RGS17, NTPCR, WAC, MARCHF7, RRM2B, DLD, PCMT1, DDX51, EFNA5, TPM3, SP100, ATP6V1B2, ZMYM1, GAB2, USP46, STX2, VCPIP1, MRTFB, ITGA3, DST, AASDHPPT, GOPC, TNS3, SF3A3, COL4A2, OGFRL1, EWSR1, SRPK2, MRNIP, SNAP47, HNRNPH1, SCO1, CLASP1, TAF3, CSTF3, TACC2, YWHAQ, PJA1, CNST, FBXL14, RNF181, VPS36, MTOR, HDAC8, CREBBP, TTLL11, S100PBP, SYF2, MYO1B, WDR5B, ARHGAP32, TSPAN13, ARAP2, SGMS2, ABL1, DTNB, SOX13, ULK4, XPO4, DRC8, PIGN, USP34, RHOT1, KRAS, ING5, UPRT, IPPK, VHL, METAP1, ACSL4, ARL5A, AKT2, ACSL3, ZNF770, GCNT1, IFRD1, TRAP1, PRR14L, RBM26, ACBD3, ISCU, RAB10, FHIP2A, KHSRP, CCT4, ZRANB1, FAM114A1, GINS1, CUL3, SUB1, PARVB, MFSD1, CCNT2, TSPYL1, ST3GAL3, AOPEP, GMPR2, HPS5, UTP15, DLGAP4, CUL4B, ME3, KLHL9, CEP63, RXYLT1, TERF2, USP16, ERGIC1, MRPS7, ASPHD1, WNT7B, WIPF2, CNIH1, LRP11, BLCAP, PACS2, NSD2, ATP6AP2, ANKFY1, TIMP2, SFXN5, TMTC3, KCNAB2, KDM6B, MKNK1, SYNE2, SRD5A1, GPATCH2, ASAH1, ARHGAP5, RPRD1A, PEX13, GNA12, SMPD4, BTG1, FAM168A, TFAP2A, ZFP36L2, DSEL, GK5, NGEF, HDDC2, DCBLD2, PRDM5, HDGFL3, AHCTF1, PRKCA, MYH9, CASK, CNN3, OPA1, HIPK3, PEX1, COL4A5, SENP7, ARID2, ZNF207, NKRF, UBR3, WDR48, SPTAN1, WWC3, OAZ1, ZRANB2, FEZ2, CANX, MOB1A, RNF41, SERINC3, MAP3K15, PDK3, SLC38A10, SGPL1, RERG, KLHL36, PAPSS2, REV1, LIN9, GGCX, CFAP36, RFX2, CTDSP2, BLTP3B, SS18L1, HADH, VTA1, IQGAP1, CDC14B, MANSC1, PLPP2, RBM4, CHD9, DSCC1, DNAAF2, COX15, PDXK, POLR1D, PPP2R5C, ZMAT3, VPS53, GOLGA8A, RBM10, KDM2A, NRDC, USP36, NUDT5, SMNDC1, TSKU, ASAP2, DCTD, PMEPA1, PSMD12, RRM2, ARHGAP35, MYBL1, MIOS, C3orf52, NEK7, NPEPPS, ROR2, CIP2A, TAPT1, CCDC85C, CHAMP1, FZD8, MSL1, MKI67, CNBP, GPSM2, HSPA14, PPIL4, SEMA3C, PGK1, NUP50, HERC4, PDS5B, RPL4, UQCC1, HMGB2, UACA, TNIP1, RAP1A, METTL4, TMEM97, EIF1AD, CLPTM1L, STXBP3, PSMB7, RNF2, OGDH, SUSD1, CALM3, LYST, DENR, PFDN4, BRWD1, PLSCR1, BOD1L1, CCDC134, GOLM1, PLPBP, DYRK1A, BCAP29, MBNL3, DGKE, GOLPH3, MED13L, MRPS14, SEC23B, ORMDL1, SETD5, IRAK4, RANBP3, TNPO1, ZNF592, GIGYF2, RRAGB, RAB3GAP2, SYPL1, ARHGEF4, SPATA33, THRA, FAR1, DIP2B, TSC22D2, SH3GLB2, GPX8, MOB1B, INPP4A, CSNK1D, PTBP3, ASXL1, HIVEP3, SMIM10L1, HTATIP2, CANT1, MIA2, LRP5, KNOP1, PRPF40A, UBE2V2, TDG, ARK2N, HMGB3, PEAK1, PGP, TIPIN, KDM2B, CCNL2, DYRK2, TMEM59, APOL6, OTULIN, STXBP6, PJA2, MDH2, ATP5MG, ZFPM1, SMIM13, HMGB1, NF1, WSB2, RCOR3, ZEB1, PCM1, ATAD2, HSBP1, KNL1, LZIC, COMMD2, SLC36A4, PREPL, SPIRE1, CYB5R3, CPSF2, ULK2, RAN, PFKFB2, DRAM1, COX7A2L, PLS3, IQCB1, ACAT2, ENDOV, RBFOX2, OSBPL10, CHEK1, DAP, PICALM, BPTF, IFNAR1, IQCK, NLN, FRMD8, VAPA, CIRSR, EFNB2, USP32, ZNF24, BLOC1S4, C1orf198, SAP30BP, ELAC2, ANKRD40, TMEM14A, NUB1, PPP4R2, CDKN1C, TKT, ZDHHC8, ANKRD42, TMEM87B, C11orf71, SMAD6, TMEM41B, MAMLD1, EIF4E2, ZC3H13, SEC61A2, TRIP11, HDAC4, SMC4, TUSC2, PDCD4, CSNK1G1, PPM1A, SLC19A2, ANKRD27, DYNLT3, CSGALNACT1, ATRX, BORA, PITPNA, USP7, TADA2B, TM2D3, TSN, TAX1BP1, MAPK8, ETF1, ATF1, DCAF13, CFLAR, HNRNPR, WDR43, SIPA1L3, BRD4, ILF3, NFYB, STARD3NL, CNOT9, RBMX, ETNK1, STRIP1, TRPS1, ATP2C1, IKBIP, RABGEF1, CDS2, MPHOSPH9, TMEM167B, MED16, SIN3A, SIN3B, ZWINT, RSRC2, NFXL1, RAB12, RBPJ, POLR3A, CEP70, TTC28, MEAF6, YWHAE, CEBPZ, PHKB, CDYL, SGO2, FBXO30, NBN, TRIOBP, FIGNL1, TK1, MAGOHB, LRPAP1, MTMR6, ADAM10, SLC35A1, ANXA9, SLC38A12, ZNF519, CALM1, ARPC5L, YME1L1, CHSY1, MFF, MRE11, PANK2, VPS54, NAA15, LMNB2, MFAP3, SNX24, RALBP1, KYNU, CCNB1, ZFP62, PARD3, DENND1A, PTPRR, NMT2, SLAIN2, MMS22L, DLGAP5, MAGEF1, ST7L, ING3, CCDC14, UBR2, CLOCK, TMEM248, ARL4D, SNX17, PDGFA, RRP1B, NAP1L5, PSMA2, MCTP2, PPARA, SKA3, YARS1, SNF8, CEMIP2, CINP, EIF2S1, IL1RAP, AKAP1, BMP2K, MRPS35, SCG5, ANGEL2, CHMP5, C21orf58, CLK4, SCRN1, NPAS2, GNPNAT1, GLCE, ATL3, PTPN21, DCAF12, ITPR3, PLS1, KIF2A, ANKRD46, PMPCB, KPNA3, TRAPPC10, NCOR1, RUNDC1, GFPT1, TMEM106B, CSDE1, EDA, RCL1, KAZN, ATG4B, LANCL1, VAPB, LAMC1, TMX4, SENP5, OGT, SLC2A1, PDLIM5, PSMG2, CT83, MEAK7, SAMD12, GNAI3, PKP4, CYSTM1, ASF1B, WDFY2, GID8, FBXO11, SHROOM3, STRBP, R3HCC1, NSD1, KCTD3, SULF2, SPAG16, CDCA2, HELLS, TARDBP, RAB4A, TXNDC5, ILRUN, ZNF680, CRNKL1, TUBGCP3, DPYD, NDUFAF6, METTL9, DPY19L4, DNAJC3, TCF12, PKNOX1, NAA30, SSH2, NEDD4L, SMUG1, CENPV, UBE2A, MRPL30, FLVCR1, ARL1, TNFRSF11A, DNAJA4, VASP, YIF1B, RPA1, EIF4ENIF1, NXN, GORASP2, PPP1R13B, NHSL3, MED10, SMAD4, PWWP3A, DNAJB11, P2RY6, SRI, NES, INPP5K, FAM78A, NPR3, DNAJA2, SEPTIN2, SH3GLB1, AP3D1, SYDE2, DLG5, RBM33, RNF114, DSC2, HSPA4L, LRIF1, CD55, MRPS5, FARP2, DPH5, MED14, OPHN1, MAP3K7, RPTOR, OXR1, NIPBL, SNX4, TRAPPC13, MCM4, MTHFD2, RASAL2, STK39, CREG2, EXD3, ZSCAN25, TIMM17A, HIPK2, TCFL5, DTX3L, HSPA5, WNT2B, TRUB2, DDX54, UBE2I, AHRR, TBL1XR1, KCTD13, ZNF627, SKA2, UBXN2A, FAM216A, BDNF, ARHGAP17, AK2, ATPSCKMT, ZNF140, GTPBP4, DIDO1, TMEM9, PSMC6, DCBLD1, SLC37A1, SMARCAD1, DBT, SERP1, RWDD4, CPQ, POP1, GRB10, PARD6G, ANAPC7, ATG4A, OSBPL9, ACTR3, UBE2J1, SAP18, LIN54, KLC1, OSBPL3, CHORDC1, EEIG1, CERS6, PPP1CC, JPT1, NOTCH1, B3GALNT2, NOLC1, CTTN, MAP2K5, OPN3, RAB7A, MED28, DEDD, IMMP1L, DHX15, SOCS5, WDR33, BNIP3L, IBTK, UBL4A, LAPTM4A, SMIM15, DR1, ENTPD6, LTN1, MBTPS2, VKORC1L1, YIPF6, PHF20, PLPPR3, SLC12A8, GATA2, DNAJC5, RNF20, TINF2, KYAT3, SH3D19, RPL22, PFKP, CTSB, SZT2, NUP43, CGGBP1, FAM135A, CIRBP, CELF2, NOM1, TRIM35, LNPK, MYO6, USP47, STK3, MRPL19, CTNNB1, CACYBP, SPRTN, PPIP5K2, COL4A1, MRGBP, LPGAT1, STK4, RNF141, SLK, IARS2, OSTC, PELI3, RAD50, ZFP82, TRIQK, SP3, NR2F2, ARCN1, B3GAT3, NR2C2, CEP76, ZMAT2, OSBPL11, SNRPD1, KRABD4, NME7, POLR3D, ADNP, WDR26, CCNF, FZD7, KCTD7, PSMC5, HCCS, INTS4, ARFGEF1, GDI2, ERO1A, ZNF562, PPFIBP1, FAM217B, ABHD17B, CCDC93, NAV2, POLR1B, DENND4A, WLS, CSPP1, FOXD1, NUDCD1, TIAL1, DDX6, CENPK, COPS2, RGS12, BACE1, ACER3, CSTPP1, SPTLC1, ENSA, ZNF845, SERF2, PLXNA2, MARCHF9, PIGK, SIKE1, CISD1, TRAPPC9, PI4K2B, SMURF2, FBLN1, DNAJC11, COPZ1, SMARCE1, SERTAD2, RNGTT, ACAD11, BRCA1, SLC30A7, CEP164, ECD, CCDC18, DOCK1, KHNYN, BTBD3, UBA6, FGD6, MAPK1, KCTD10, DYNC1LI1, ZXDC, CCT6A, FBXO22, KIF11, TMF1, SLC66A2, UNK, SLC35B1, ABCD3, ANKIB1, RSBN1, ASPH, PHF13, WDR36, SSR1, ABHD17C, LRRC1, GPR107, PSME3, PSME4, EHD4, COMTD1, FGF2, ELAPOR2, ANKRD11, CDK12, TANC1, SAR1A, PIGX, DERL1, CASKIN1, AK4, MOSPD1, CDYL2, ADO, BACE2, PDE4D, CLIP2, ESYT1, STXBP1, SFT2D2, AFG3L2, SLC19A1, FNBP1L, POLR1C, PGAP1, RAB3GAP1, UQCR10, CD44, MRTFA, SDHC, CCDC90B, CHD3, SCAI, TGFBI, TBCD, MCAT, SUPT20H, SVIP, OSER1, ROR1, EME2, ZFYVE16, GPATCH8, H2AZ2, VRK1, STK38L, ZFX, MMD, FAM117B, ZNF101, GPER1, CD47, CARS2, URI1, SF3B1, RAC1, CDK17, LARP4, BMP6, TIPRL, RUNDC3A, BUB3, MYCBP, EEF1E1, KTN1, PPARGC1A, RBL2, CENPF, LTO1, CERS5, VCF1, CHD4, UBQLN1, MAP2K4, FASN, DIP2A, MORN1, PAFAH1B1, PHIP, ATG5, JDP2, SELENOI, USP19, QKI, BLOC1S2, TTYH3, GTPBP1, EVC, LGALSL, UBR7, PDS5A, MAPK9, UBE2R2, DOCK5
Column: 42003_2025_8097_MOESM3_ESM.xlsx-Table_S4-Unnamed_1

Genes (1172): BAHCC1, ARHGAP12, SUPT7L, NIPBL, MTMR7, CIBAR1, SETMAR, TMEM47, USP39, MGAT3, CLMB, DMTF1, INTS11, MAPK9, MTHFD1, TBCE, DDB2, HMGN4, EIF2S3, FAT2, GOLGA4, WIPI1, NINJ2, MTIF3, PDCD6IP, SERINC4, DEK, ITFG1, NF1, SERPINB11, VPS35L, PPL, THAP3, DHRS7B, PDPK1, WWC3, CLIC4, PAXIP1, MPC2, SPATA9, MYH9, KIAA1549, EIF3J, STAB1, ELOA, MARVELD3, PDAP1, TCHP, DAP3, ATP6V1C2, SEPTIN9, SLC39A1, UTP23, SCARA5, PRMT2IP, C6orf62, CCNB2, UQCC2, NUDT17, CAPN7, IL17RB, CLDN2, AP4S1, ITGB1BP1, SVIL, SMURF1, ABLIM1, SIK2, TWIST1, DNAH6, BCAS4, ZNF517, BNIP3L, USP50, RASA4B, SLC22A2, CUL5, PDE4D, CHERP, NCOA3, RNH1, GMPPB, UBN1, BCAN, SNRNP25, BTD, MYO16, DOCK11, DEGS2, PRMT6, CD160, BEST1, HLCS, TPM4, SELENOP, ACOT2, MYCBP2, GRM3, PCSK1, NCK2, RFTN1, HMGN5, SS18L2, PUDP, CYB5R2, SMAD2, ZNF333, RAB7B, ZNF540, CRMP1, ITGB3BP, FBP2, RAD9A, ANKRD28, RPLP0, TEKTIP1, RMDN1, MIER1, NUCKS1, MTERF4, NECAB1, GNRH1, FEM1B, PRPS2, GATB, GMPR2, ZACN, SVEP1, CFAP410, TMEM44, CHD6, AHNAK2, TPO, RBBP4, PHF10, EIF2S1, ZNF337, CERS2, ACTA2, MTA1, TRAF7, ASS1, SPTBN1, ADCY7, ITGA4, STX8, CACNA1D, GPR137, GARNL3, WDR86, CTXN1, ITGA7, NSD1, KIAA1614, ACOT8, CALHM2, LCA5L, LPP, MKRN2, BRICD5, ZNF124, SCYL3, COA4, SMAGP, ODF2, TTN, EPN1, MAP3K2, MACF1, CPAP, C6orf136, NCBP2L, PAPPA, CLDN4, C19orf44, TMEM238, RPS2, MLX, CAST, NNT, PXN, IMPDH2, MASP2, TSLIG1, HIC1, RPL12, ARL13A, HBP1, ZNF263, MYH3, PATJ, PIAS1, DPP3, GLRX2, PASK, ERMAP, ABLIM3, KLHL2, CCNK, CA7, TADA1, CABP7, TPGS2, MTNAP1, YBX3, PTPN14, TREH, HPCA, ADAM17, FMNL3, ANKRD55, PECR, H1-7, CASKIN1, ZSWIM7, RABGEF1, DNAJC9, MTMR2, MRNIP, RBL2, CTC1, CCDC7, ZEB1, FEM1C, ZSCAN29, MMS19, RECQL, RPS27A, ANKHD1-EIF4EBP3, MTRFR, FIS1, SATL1, COX15, GPRC5D, NPAS2, LCTL, SYN1, PEX10, C1QL1, KCNV2, IL24, ZNF552, CMC1, OLFM1, SH2D7, BID, RELL2, CCDC191, OSMR, KRCC1, SYN2, NIBAN1, RMP64, AGGF1, ABCB9, SETD6, TOR1A, TPM2, IQCH, TMEM97, OR52W1, RPL13A, ZNF106, SGCG, MINDY1, HDGF, ABCA12, EPHX4, SARNP, LNPEP, ARIH2, IARS1, TSHZ2, AMZ1, ZNF717, PRELID2, HIPK3, ZNF214, MIEN1, OAZ2, YWHAE, SRPX2, FGF2, CBX5, SPTB, BAG1, NOL7, SLC9B1, ALX3, C9orf152, ZCRB1, MCM8, BMP4, QRFP, NIT1, MNS1, GSDME, OLFML2B, CENPN, NSUN7, ADARB1, PSCA, REV1, ANKRD13A, KLF2, GUK1, GNA13, DGCR6L, CENPF, ZC3HAV1L, PPM1N, SNAP23, MKI67, CAPN1, COL12A1, POLG, NOCT, FYB2, IL18BP, C12orf75, PTMS, PLPP5, DNAH11, TLCD3A, SRRM5, ITPRID2, CNNM4, ATN1, GHSR, PLCD4, NDUFB2, MFSD6, ZFYVE16, PROX2, CC2D1B, SLC12A5, PDHB, PHYHIP, SPDYE17, QTGAL, RTTN, NEMP2, PAQR3, HEBP1, SDAD1, RBM4B, PCBD2, RPRML, PHC3, DKK3, SULF2, LRTOMT, DST, NAA20, MYL5, CLCC1, ST6GAL1, SH3KBP1, BRD7, PGPEP1L, TMEM150B, NHP2, MMEL1, RHOQ, KCTD2, TSR1, CIT, ERC1, PTCD1, CACNA2D2, BIRC5, CRYZ, AP3D1, MYL6, HAS3, PIGB, INO80D, TRHR, PSMB7, SDCCAG8, CEPT1, TMEM200B, SPRTN, TAF10, ACSBG1, PRKDC, CCDC175, INCA1, ARSG, DRC4, GPX3, IRAK1BP1, FNDC10, PITPNA, ARHGAP1, ANKS1B, VASH1, KCNK12, ANGEL1, CASP6, DEF8, H2BC6, EP400, CMTM7, ZBTB44, PLLP, SDR39U1, GOLM1, KCNAB1, SH3BP4, P2RX4, PDE8B, MMRN2, ZNF696, PFKM, ELP2, FBXL20, FAM117A, MTREX, HAUS4, RAB40A, GHRL, ZFPM2, ANGPTL8, ARG2, MMP19, RPL19, SNF8, CDHR2, MARF1, KRT12, UFD1, DEDD, ORMDL2, PTGER1, AKTIP, TMEM165, PRSS54, FRG2C, LTO1, RNF169, KCNS3, RIC3, LCMT2, GPR78, CEP44, FEN1, RNF214, GCC2, SIDT1, LBX2, STUB1, LAMTOR2, HDLBP, PCCB, PDXDC1, OR2T33, RFC5, RNF11, BAG2, CTBP2, MYH10, KCNG2, WDR41, RELL1, BCL2L11, CTDSPL, NODAL, IPO8, POU5F1, PPDPF, TBC1D10B, FAHD1, JRK, NUDT6, RIPOR2, ZDHHC12, GRIK1, GABPA, NEK5, PUS10, TAF8, BBIP1, UBAC1, SOS1, CNNM2, MTERF2, NUF2, NUCLEOLIN, TULP4, POLR3H, EPHX1, FNDC8, ACOT13, CC2D2A, C2, SSU72, FAN1, RMND5B, GINS3, RHOBTB3, GMCL1, HOXD3, ZNF227, EFCAB5, SYTL4, SLC8A3, RIC1, NDUFAF7, AGBL3, PABPC1, DENND3, EIF4B, MFSD12, IGFL2, GDA, CD37, SLC5A6, ARRB2, CDCA7L, EPN2, ATG10, CIITA, CCDC150, FSCN2, ALG12, KRT18, DHRS4, MAP3K15, UTS2B, VPS4A, GNAT2, RASGRF2, HDGFL3, EML2, EEF1A2, PRPF40B, SLA2, C22orf23, SLC12A7, CDC42BPB, PARP8, GFI1B, RPS23, PRG4, CRYBG3, ZFHX3, ARHGEF18, EIF4EBP2, CRBN, ITGA9, CATSPERH, TOP1MT, TSC2, DNAJC17, INCENP, CFAP126, ELP4, OXSM, FAM219B, CATSPER3, ZER1, PRH1, HADHA, EXOSC3, CPSF6, BARD1, RAB1A, TSPAN31, DUSP16, CNTD1, ZNF710, ECHDC2, CAMK2N1, KRT23, ANP32B, IAH1, ERP44, FLG, PCGF3, NKX6-2, YEATS2, XRCC3, BACE1, TUBB6, PTPRB, DMAC2L, FBXO22, ERP29, ARHGAP42, INAFM2, SP1, WDR59, ZNF324, LRRC49, LYSMD4, HMG20B, CXCR5, ZNF445, CCS, E2F1, MYH2, CEMIP, RFXANK, CCNYL1, KMT2A, SPATA1, DNAH10, SPTBN2, SMTN, PPID, TIAM2, NEMF, DCLRE1C, ERMP1, MRPS7, DOP1A, MAP1B, KLHL5, NANS, LDLRAD2, PCSK7, CBY1, VPS11, CKLF, IPPK, HEXIM1, CACTIN, MCM9, PPP1R14B, RFX6, GADD45GIP1, SLC25A19, NEB, TFAP4, PRKCZ, PSMC1, PLCG1, COX11, LY6K, PARVB, MYOT, MIA3, SBSPON, NAA10, GPN1, TRABD2A, WAC, RNF213, FAAP100, DENND5A, ARRDC3, IDI2, GTF3A, PMM2, CYP3A5, NPHP4, PSIP1, HABP4, CTNS, ANGPTL6, MGAT4B, MDN1, CCNH, RO60, SLC24A1, ORC4, SANBR, ELK4, MSMP, PGS1, FZD4, ARHGAP35, PLCE1, PIEZO2, AHNAK, FTL, CT45A10, RMC1, USF2, CENPO, NPB, BBLN, MIB1, CLEC20A, C10orf95, RER1, A2M, KMO, ENOSF1, PALD1, CCDC107, EIF1, MAGEB17, ATXN1, CIZ1, RIOX2, UTP20, IL16, TMEM39A, SET, SYCP3, BNIP3, SPATA24, SYCE2, BEGAIN, THAP10, HIPK2, INTS8, DONSON, CLDN22, DOK7, ZFAND1, PLD4, VIL1, SYNE2, SLC27A5, MXD3, TTC36, PMFBP1, MYH11, RBM7, STAG1, LIMCH1, ANKRD6, NRDC, ERAP1, CPSF7, FKBP6, AP4M1, LIG3, PARD6G, CCDC192, NRDE2, LRRC34, FANCD2OS, BRF1, RAVER2, TACR2, RPL26, ANXA9, KCNE2, STK17A, H3-3B, CCNI, SSPN, NDUFAF8, ALX4, AP3M1, FZD6, RNF32, PYURF, SBF2, UTS2, IL1B, ITPRIPL2, ZC3H14, APOBEC3C, NR1I3, ICMT, CYP20A1, SPDYE3, TP53BP1, APC2, BCDIN3D, M6PR, CNOT1, REEP1, KMT2E, PIK3IP1, XRRA1, RRAS, B3GAT2, RARRES2, GSK3A, RPL3L, TRIM39, CINP, ANKRD42, MAZ, BAIAP2L1, ENSA, DIS3, TUBGCP4, SLC25A35, SLC35E4, SPAG1, LSMEM2, SCLT1, PMCH, ANKFY1, TMEM213, ARL2BP, ATP5MF-PTCD1, MTMR4, MDM2, GLRB, NDUFAF2, REV3L, JTB, ANKH, NUP88, DDX24, GJD3, PRELID1, RHD, KDM1A, PCBD1, MTMR10, RASGRP1, SLC25A23, GDF11, PINK1, FLYWCH2, ASIP, PYROXD1, NDEL1, ARF3, PKMYT1, TMT1B, AP2A1, TEX10, NT5C2, HCN2, ETFBKMT, FAM120AOS, RFFL, ELF3, CSGALNACT1, USP20, MLANA, MEST, PTPMT1, TIMM22, EHMT1, SCMH1, AIMP2, ACKR4, GNPAT, YIF1B, USP24, PCNT, PIGL, RAB3GAP2, VRK2, SHARPIN, VCL, ZNF175, SHMT1, PRORP, PPARA, CHRNE, ASPHD2, HPCAL1, AMN, DDN, LOXL1, SUCLA2, CEP63, NELFCD, NR1D1, TSSK2, GPR155, NAPA, KCNMB3, AMZ2, SLC13A4, FAAP20, KIF1B, FAM161B, FAM227B, UBAP1, FARP1, TOM1L1, GRIN3A, SIAH1, YIPF2, CEP57, COG5, GCC1, RAC1, MRPS25, IL1A, PCNX2, NOSTRIN, VTI1B, GPR55, CYFIP1, CDKL1, FCGR1A, PRKRA, CEP128, BMERB1, ASTE1, TUBA1B, BAZ2B, BCL7A, SORT1, BCL2L2, ZSCAN21, NCAPG, ABI2, DIMT1, EYS, CCNC, LNX1, SYNC, PERM1, TAX1BP1, HLX, ALG1, FER1L6, KMT2C, CREB3L4, MAPKAPK2, VEGFB, HIP1, TMC3, TMOD1, DDHD2, FAR2, TRIO, SNRNP35, KDM8, MT2A, GCFC2, CCNL1, EVC, TOPORS, ESR2, GCNT1, GNB1L, ASB14, RC3H2, EIF4EBP1, ASB18, ARFGEF3, JMJD8, SRSF9, DCAF1, CARM1, SMCR8, UQCC5, INIP, LIMD2, RAB15, FOXH1, CLNS1A, CWC27, PSMG4, ILK, BABAM2, NUDT1, ZNF276, KIF26B, BRD4, OST4, ARHGEF33, PPIL2, BOD1, TMSB4X, SPINDOC, MRAP, CRB2, PKD2L2, TMEM243, SLC3A1, CFAP184, MKRN1, CP, LPCAT3, RABL6, SERTAD4, BCCIP, CDC14B, MTUS2, GYG1, MEA1, PPP2R3A, C11orf71, SAMD14, STK24, SLC18A2, BAALC, MEIOC, ITFG2, TYW1, RNF24, YPEL3, CSTF3, SH3D19, PGM3, TRAPPC2, PDE7A, SLC35G2, DNAJC14, SRA1, ZNF850, DCAF10, LIN9, FYRD1, IL17RD, MRPL57, CNOT7, KRTCAP3, LOC124902694, KIF5A, MRFAP1L2, INSL3, RSPH14, NR2E3, RNF207, USP47, NUDT22, CPSF4L, PLAC9, KRT86, PELI3, CSDC2, AHRR, C6orf89, JAM3, NT5DC2, GRIN2C, CEP295, BRD3OS, MPPE1, FHOD3, GATC, BCL7C, BARX1, TMCC1, FANCI, HLA-F, ZCWPW2, ATG7, ZBTB46, DLD, LOX, TDRKH, THRA, ATP2C2, MGST2, ZNF48, MYT1L, ZNF385A, VSIG10L2, MTBP, METTL3, ACRV1, FAM50A, LOC122455342, UPK1A, ZNF770, RPS24, PNRC1, CMTM2, ATL1, LRRC75A, CD53, HNRNPU, SPATA31H1, C1QTNF7, YDJC, CYP2R1, SPTAN1, ENTPD1, ACO2, EML5, PHTF1, UBALD2, REPS2, ZNF30, LGR6, NUBPL, COG8, ALDH6A1, MAL2, GLIPR1, NSD2, C11orf65, BLTP1, TMEM50B, CUX1, ATG16L2, WTAP, TGFB3, FBXO10, CCDC27, ADCY3, ZNF397, SAMD11, ZNF140, CAPN12, PDGFRL, E2F5, CBR4, ZNF132, PTPRA, SNAI3, TLCD2, PPP6R2, SCAND1, CNPY2, SLC4A5, DNHD1, RARRES1, SLC38A10, FCHSD1, SUV39H2, GRHL3, RPSA, KLHDC4, MACROH2A1, SMIM14, PHKG1, TM6SF1, BRD3, CCAR2, PIGF, MED1, TTC7A, AFG3L2, STRA6, DFFA, MELTF, PMEL, ARL3, FTH1, DRC2, DVL1, FAM228B, WDR73, PRPF39, ZSCAN5C, CTRL, EEF2KMT, DVL3, HYI, PTMA, CNOT6, DNAJC16, CCDC66, KIAA1328, CEACAM1, POLDIP2, TTC3, LGALS8, ZNF155, ACTR1B, EVI5L, OPN1SW, FUZ, ZNF784, APOOL, STAG3, C1orf167, ATP1A1, CNPY3, SPRYD4, NTPCR, CPNE8, BBS1, MYO5C, GREB1L, CAPN3, SPECC1, XPR1, TNRC6C, MAGEC2, CISD3, TRPA1
Column: 42003_2025_8097_MOESM3_ESM.xlsx-Table_S7-Supplementary_Table_7_The_mRNA_identified_by_NUDT21_RIP-seq_Related_to_Figure_3I_3K

Paper: PMC12041481 (part 4 of 5)
